Source: Rummagene, which extracts columns of genes from supplementary tables. Genes are given as human symbols even where the study used another organism, and not in the table's order.

Genes (1344): SLC6A5, SNX16, EVI5, KPNA5, LRP6, HCN1, CCND2, ABRAXAS2, SGCD, MEIS1, CHST11, KLF12, RAB6C, BHLHE41, ITSN1, LIMD2, HOXD4, ARID2, MOB1B, PIK3CA, PIP4P2, SUFU, ZCCHC24, ATXN1, ZNF536, PDS5A, ABR, VSNL1, INHBB, LRCH1, MTUS1, ANGPTL1, NUCKS1, EMX2, XKRX, GNAO1, PCDHA13, EIF5B, LIN54, HNRNPA2B1, SP8, PANK1, USP31, MPPED2, SPOCK1, SPIRE1, ARF4, GRM4, GOLGA6C, HDLBP, PLCL1, CUX2, DPYSL2, EPN2, RAP1B, PHF12, GNB4, PCDHA3, SH3PXD2A, CACUL1, RBM24, PITPNA, CPEB3, SPEN, LRRTM3, CHST1, GABRA1, SLC6A4, CPEB4, COG5, SOX5, MACF1, CLTC, CSGALNACT2, AFTPH, USP9X, RASA1, PRKD1, EXOC5, SNAP25, LDB2, RPS6KB1, TP53INP1, KDM3B, FBXO28, FOXK2, SPIN1, PCDHA2, CELSR1, DDR1, FHIP1A, FIGN, KLF6, PDE4B, GTF2H1, NALF2, PICALM, SIK1, PTGES3, RELCH, XYLT1, PRKACB, EPG5, RTN1, ELOVL6, SHCBP1, PSMG1, CARMIL1, AGFG1, IL6ST, PDCD6, SERINC3, TAB2, TSC22D2, SRGAP3, GPCPD1, PELI2, HMGN3, POMGNT1, SPAG9, GLRA3, MEF2C, PPM1A, TET3, WDR55, PCDHA9, TOX, CREB1, SOCS6, ETV3, GMPS, SMOC2, PTAR1, PLEKHA3, GOLGA8J, CCDC6, EIF3J, SMARCD1, RRAS2, PRP4K, ABI2, BRPF3, PTPRG, GPR180, BASP1, LGALSL, MFSD6, TASOR, PYURF, SGK1, SNX18, TNC, DCUN1D4, MON2, IRS2, MN1, PRDM16, LEMD3, ZFAND6, SCAF8, GPATCH2L, HECW2, ZPLD1, ATXN7, RASD1, PRKAR2A, PTPMT1, CBLB, FOXK1, GOLGA1, TAF4, ROBO1, ADD3, TFRC, RALGPS2, TMUB2, PIK3R3, CMC1, EPC2, EIF4H, KIT, ESR1, NFATC2, ZBTB43, PCDH8, PKNOX1, ZDHHC7, PIK3CB, VDAC3, ONECUT2, YAP1, ITGA9, COL1A2, ROCK1, ACVR2B, NUAK1, TSC22D1, HSPA9, NFIB, EPHA7, MEIS2, RASSF8, ARHGAP1, RBFOX2, POLH, GREM2, CUL5, NLGN4X, CERT1, FMC1-LUC7L2, GLCCI1, NDUFB9, AKT3, GRM5, MIPOL1, HSPH1, HOXA3, ZNF609, FBXO38, USP12, PCDHA11, VPS26A, UBXN2B, TPP2, KLHL28, KPNA3, ANK3, TAF4B, CAST, DSCAM, MTF2, GOLGA8N, TSHZ3, TRIM71, RAPGEF4, H3-5, FAXC, SINHCAF, BCL11B, TNRC6A, KLF10, KBTBD8, CELF2, ARFGEF1, INHBA, ZFHX3, JAKMIP2, RAI2, ARID1A, GRIK2, JADE1, UBE2NL, ACTB, TNKS, NCAM1, KCNJ6, FKBP1A, HS2ST1, CIRBP, NUDT8, STRBP, DKK1, TSC1, USP6, SRSF6, ANO1, UBP1, TMEM47, UTRN, NOL4L, KLF13, DOCK4, RIC1, KAT6B, BNIP3L, IVNS1ABP, SOX6, PRKX, PPM1E, SOCS5, SGMS1, ZFPM2, KLF7, STRN3, NOVA1, UTP11, CBFB, AFF1, PAPPA, RNF44, GOLGA8H, EMC7, SETD9, ZMYND19, CNOT6, NCKAP1, PPP2R5C, UBE2G1, ZDHHC18, LGR4, KCNA4, RNF216, PBX3, DUSP7, GOLGA8F, HIC2, MMGT1, TUT7, GSC, FERMT2, HOMER2, NUFIP2, EGFLAM, POTEE, UBE2E2, SEC24D, BRD10, PSEN1, MAP3K1, ASB7, FAM43A, CSMD1, UBE2A, ATP2B2, PLCL2, UBE3A, VLDLR, KBTBD2, ARID5B, TBC1D22B, MTURN, DIP2C, DIDO1, CACNA1D, KCNS3, PSME3, TOR1B, CHN2, PRRC2C, MAP4, PCDH10, OSBPL11, NMT2, MAPRE2, PPP1CC, NUDT4, CALD1, BACH2, WDR20, COL5A1, RIN2, BTAF1, CNOT4, DDX6, BNC2, ACTR3B, ZBTB35, OXR1, DDX3X, GOLGA8A, LRRC1, MBNL3, SOCS3, EZR, EBF1, KCTD16, RGS7BP, COMMD10, STK39, PITX2, PAN3, ASXL2, HIPK3, ZBTB34, E2F8, SHOX, SBF2, PROX1, NAV3, WTAP, TJP2, C19orf44, SPRED2, MAP3K2, CLOCK, ONECUT1, SS18, FRMD5, DST, GABBR2, EIF4G3, KDM6A, ZBTB10, CCSER2, NBEA, WAC, ZNF385B, PHF1, SATB1, RNASEH2C, GPR137C, GOLGA6D, PDXDC1, LRP2, CEP85L, PHTF2, WDFY3, GPM6A, ROBO2, SLITRK6, USP13, ACSL1, ERBB4, USP32, TRPC6, STAU2, DNAAF9, MAP3K21, LANCL3, DMRT2, C5orf15, TDG, PCDHA8, CCNL1, SOS2, ZMYND11, NPTN, NME7, YBX1, GOLIM4, TIA1, CREBRF, ATP10A, SMARCD2, DNAJC5, MIER3, CRTAP, CERS6, CACNA1C, PLCB1, CANX, RHOB, RAPGEF6, ITPKB, ASAP1, EEA1, BCL2L11, CDH11, SPTY2D1, GHR, VAV2, RTN4RL1, CCDC71L, ZNRF3, ADIPOR2, SLMAP, APPL1, LARP4B, VCF2, MGAT5, MFAP3L, KLF4, RBFOX1, FAM199X, ZBTB20, CCDC144A, NT5C1B, ADAMTS18, TBL1XR1, DIPK1A, SUN1, EBF2, HNRNPU, LRIG1, ZSWIM6, ETNK1, ITCH, THBS1, SNRK, LNPEP, CAMSAP1, PPP1R12A, TLNRD1, SLC7A11, KAZN, YTHDF2, PNRC1, HDAC4, DACH1, ZNF521, TFAP2C, LRIG3, TUBB6, RASGRF2, ESCO1, COL3A1, CTIF, SP3, OSBPL10, TBX3, SIRT1, RUNX1, KIAA1217, NLK, KCTD1, RAP1A, SOX4, MECOM, CHD1, DLG2, KPNA4, C2CD2, PMPCB, L3MBTL3, RGL1, TCIM, PPP1R3A, VSTM2B, MRRF, ZER1, GAS1, PALS1, KPNA6, CCNT2, PTCD1, RBMS1, GLYCTK, MSL2, KLHL11, PLXNA4, NSUN5, PPTC7, VDAC1, PDGFRA, TGOLN2, MYEF2, SLITRK4, RNF145, ANO4, ELL2, DYNLL2, INSR, ALCAM, ROCK2, AMMECR1L, RUNX1T1, ATL2, RPRD2, MXD1, KDM7A, PCDHA1, XPR1, KLHL20, WNT8B, CNKSR2, ANP32E, GMFB, USP7, SNX27, DDI2, SH3GLB1, PAX6, TPD52, SLC23A2, DCP2, FOSL2, RAPH1, NOL4, RILPL1, FAM76B, H3-3B, RYBP, CCNK, RNF38, QKI, GGNBP2, HYCC2, ARHGAP6, MTF1, PPARGC1B, TFAP2A, ARHGEF4, ANO3, GOLGA8O, FOXG1, RICTOR, CTTNBP2, REST, NPC1, AKAP1, HIVEP2, BCORL1, PET117, RAB18, RNF19A, PRKCB, APBA2, USP47, TNPO1, ARRDC3, SLC30A4, YY2, RUNX2, BCL9L, ABHD17C, S1PR1, KLB, PGM2L1, ATP1B1, TLK1, ADGRL3, RAB14, CTDSPL2, LSM12, SV2B, ZCCHC14, LMAN2, SRGAP1, TET2, RASGEF1B, SLITRK2, ATF2, TXLNG, HYCC1, JMJD1C, GOLGA6L9, STOX2, NT5C1B-RDH14, MGAT4A, VCAN, ANKRD44, SLC35F1, FUT8, PRICKLE2, CCNYL1, SEC61A2, CNOT7, PI15, RAP2C, GRK5, OTUD1, SIX4, INSIG1, CLCN6, RNF11, THSD7A, ANKIB1, TNRC6C, NR5A2, RSBN1, BCL2, SLC25A6, FRMPD4, SETD7, TAPT1, FNDC3A, KIAA2013, YY1, CNR1, ROR1, PCDHA12, CDY2A, RCOR1, SFPQ, MOSMO, TENM2, SESN3, EPS15, TCF12, MEMO1, ERC1, ABCA1, PDGFA, EPHX4, IPO7, ADARB2, RNF150, ASAP2, GNAQ, DICER1, MPST, ZNF654, NTPCR, RGS17, YTHDC1, MAGI2, CSMD3, FBXW11, URI1, TET1, SMURF2, ASIC2, ARHGAP12, ARID4B, LRRN1, PDCD6IP, ENAH, ADRB1, RNF111, EPB41L2, FAT4, EFNA5, RARB, PPP1R1C, ELAVL2, SLC30A5, ZFP91, DLGAP2, JADE2, LRRC31, DACH2, NCKAP5, NUP88, FGF14, DCUN1D1, PCDHAC2, UBL3, ZIC4, ACP1, ESRRG, JARID2, TMEM65, FNDC3B, PITPNM2, LAPTM4A, YWHAB, G3BP2, SLC16A6, SEC14L1, LIN9, TOMM20, GAREM1, ZBTB18, MRPS35, TRPS1, FAT3, FBXO30, WDR47, PTEN, MAPK6, FBXO8, SRGAP2, RRAGD, IP6K1, JCAD, PDE4D, GRIN2A, DCUN1D3, TMSB4X, C3orf38, CRMP1, ZNF236, RNF149, PHLDB2, MYCL, PTP4A1, MED26, NSG1, NFAT5, GSPT1, FXR1, DYRK1A, HNF1B, AGO1, ZRANB1, MAP4K3, DNMT3A, POGZ, KDM2A, SKIDA1, THBS2, ANXA7, CEP44, PCDHA10, EDNRB, TBCEL, IGFBP5, DNAJA2, ZFYVE9, SLC25A37, ZNF827, EMC2, USP38, RNF146, NPAS3, FKBP1C, TOMM6, YWHAZ, ATRN, CHIC1, PPP1R8, SYT11, LCLAT1, KIF13A, WWP1, POU3F3, ATG16L1, MEF2A, ARPP19, NREP, RSPH10B, PCDHA5, ZDHHC6, SIPA1L1, RAD21, CRACD, CADM2, CLVS2, NACC2, CTBP2, EFR3A, SPATA2, POTEI, SKOR1, MSI2, EIF4E, CHD6, ADAM12, GLI3, RGMB, SLC39A10, MCTP1, TTC28, TNRC6B, ADNP, SFT2D2, GAB1, PAK5, WNT7B, SAMD4A, MIER1, IPMK, SYNCRIP, HIPK2, NPEPL1, NIPBL, ATP5MF-PTCD1, STK35, SULF1, UBFD1, RBMS3, NFATC1, PCGF5, SH3D19, CTNND2, PCDH7, PCDH1, GULP1, EBF3, ATP11A, PHAF1, ITGBL1, GAPVD1, STAM, HLF, USP8, ZNF292, MBNL1, SIAH1, RYK, ZNF800, ERN1, FOXN3, GOLGA6A, CCN2, TMEM178B, DMXL2, RBM47, GOLGA8R, MAPK1, GOLGA6L10, PLPP3, WWC2, PARD6B, MYCN, ATP8A1, WDR45B, ACSL4, SOCS4, PPM1D, MASTL, NOTCH2, ADAMTS20, ATXN7L1, HNRNPK, CDC42BPA, ZIC1, SEMA6D, PRSS21, CXCL12, CALML4, GATA6, BICC1, AZI2, SBNO1, SESTD1, TM9SF3, MYLIP, HIPK1, MED13, CEPT1, KLHL3, GRID2, ARL8A, GLI2, ASXL3, CEP350, KIF1B, HS3ST5, SLC38A4, ADAMTS17, DCX, TRIM33, SLC6A1, AEBP2, SECISBP2L, MICAL3, CADM1, RCOR3, SLC6A6, MRTFB, CDC42BPB, UNC13C, PCDHA4, LBH, GTF2A1, ERRFI1, MAN1A1, PMEPA1, GSK3B, CACNB4, MTMR10, ZNF367, DSEL, CDH20, BMP3, BBX, FOXF2, CNTN5, EPHA4, CCDC171, BAMBI, PPP4R1, YWHAH, DAB1, MFRP, MAT2B, HEY2, BTBD10, SNIP1, ZNF385D, PRKAA2, TEX2, LUC7L2, LHX9, LRP12, IL1RAPL1, KLHL29, YES1, SDCBP, CEP170, RSF1, MPRIP, SEPTIN11, ARID4A, SOX21, PDS5B, SALL4, IGF1R, GOLGA8M, PHIP, MID1, EXOC6B, SKI, LRRC40, SEPTIN7, EIF4A2, EVC, DDX3Y, PFN2, SLCO5A1, BRD1, ATXN1L, ZNF516, SCN2A, SPRY2, POTEM, CORO1C, PPP1R15B, ATP2C1, AGO3, SOX11, CDYL2, NR3C2, RORA, ELK3, HOMER1, HERPUD2, UBE2D2, ADAM10, UBE2N, GOLGA8K, IREB2, FMR1, FGFR2, EFNB2, GLIS2, TDRP, VGLL4, FAM120A, MTSS1, SH3RF3, RORB, VAPA, IGF1, NCOA7, CLASP2, UGT8, SLC4A4, SELENOT, CCAR1, ZNF711, ARMC8, VPS35, ID2, CLIP1, BTF3L4, YWHAG, VSX1, VCF1, MSH6, ASXL1, SNCA, RFX3, HHIP, MED13L, BEST1, GOLGA8B, PPP2R5E, RBM27, RBPJ, CDK6, DLX1, SEC16A, CPEB2, EPC1, SLC24A3, FRMD4A, PPP2R5A, NR4A3, HELLS, LEPROTL1, VTI1A, PLAG1, KCNJ2, AFF3, SIK3, TLN2, ZBTB46, KIF26B, DNAJC16, RIMS2, FOXP2, NPEPPS, LRRFIP1, PCDHA7, CNOT6L, ABHD5, KIF16B, KCNC2, GALNT1, NAA30, KCNH7, COL8A1, LCOR, CCDC126, VPS4B, PGRMC2, FAM110B, CHSY1, USP48, SENP6, SMOC1, AKAIN1, ALX4, BTBD7, ADSS2, AFF4, BICD1, SCN1A, NRBP1, SUZ12, TGFBRAP1, DLG5, RFX4, C1GALT1C1, SEH1L, LATS2, PLPPR5, CCND1, UBN1, RTF1, WDR1, GRAMD1B, ATG14, RGMA, CAP2, PHF21A, TESK2, AGPS, RAPGEF2, FOXN2, PCDH9, VPS13B, ANLN, GOLGA6B, TFDP2, REEP1, SCML2, GREB1L, CRAMP1, PPP4R2, KDM2B, LRATD1, CELF1, ATP8A2, PAK2, ADCYAP1, PEX5L, NLGN1, HBP1, HOXA9, NETO2, ALG14, ASPH, RIMS1, POU2F1, REEP5, RBM39, SYT1, PPP6R3, HCFC2, KLF5, FCHO2, APC, YAF2, PTPN4, ADGRL2, TRPM7, LUC7L3, NALF1, KALRN, UBLCP1, NF1, BRWD3, NUP153, PPL, STK33, ARHGEF7, SURF4, HMBOX1, ZNF804A, ERC2, FLRT2, ZEB2, ELOVL5, ADGRB3, RAB8B, RBM38, SAMD8, PATZ1, CCSAP, HS3ST3B1, P4HA1, ARHGAP32, VKORC1L1, C2CD5, TCF7L2, TBC1D14, ZNF281, GBP2, ADCY5, SH3GL3, EXT1, FBN2, WDR44, SOX14, FTO, SLC12A2, PKP4, IRS1, ZFHX4, NBEAL1, TAB3, ARK2C, FBXO11, GRB10, FOXO1, PURG, NRARP, ZNF217, USP15, JAZF1, SPOPL, WDR6, UBB, MYT1L, STIM2, MRS2, PTCHD4, NEUROD1, VCL, FAM168B, ATRNL1, CAPZA1, ATG7, CAB39, ARHGEF26, ATP2B4, MTCL1, PDIK1L, STK26, PIP4K2A, TBC1D8, VPS37A, KCNA3, PTPRD, ZNF644, SUMO2, EIF5A2, EIF4G2, FOXP1, PCDHA6, SMARCA2, HOXA5, CBX6, GALNT7, ARRDC4, NCOA2, ARHGAP5, ZNF488, TOGARAM1, KCNH5, KIF3A, MLLT10, RASGEF1A, NTNG1, ARFIP1, PPFIA2, GOLGA6L4, PALM2AKAP2, DYNC1LI2, SLC6A11, ZNRF2, PLXNA2, CAMK2D, CPEB1, FRS2, ST3GAL5, UHRF2, ELAVL4, LPGAT1, BPTF, NFIA, SLC38A2, PTPN14, ATAD2B, WAPL, CHD5, BMPR2, CCM2, TIAM1, UTY, CHD7, MSANTD3-TMEFF1, NAALADL2, GORASP2, ANKHD1, RFX7, ULK2, ATP2A2, TMSB4Y, MAF, LHX1, CASZ1, SYBU, TAFA1, ENTPD4, MSMO1, PRPF38B, CAPRIN2, TMEFF1, TRPM3, ELMOD1, HPRT1, TMEM64, MEX3A, GARRE1, PCDHAC1, CBX7, DTNA, EHMT1, EYA1, B4GALT5, RABGAP1, HMGCR, MAP1B, CAPRIN1, C6orf120, CBLN2, LONRF3, INO80, PPARGC1A, GAL3ST4, DOCK10, MYBL1, CHSY3, RAB1A, ILRUN, FAM168A, KRAS, KCNB1, ZRANB2, SMURF1, CTNNA1, ZNF148, VAT1L, PIAS1, NHS, ENC1, NPAS2, LONRF1, SHANK2, POTEG, THRB, SLC24A4, CYLD, CYP7B1, XKR4, BTG1, PRKCE, MBNL2, MAN2A1, GOLGA8G
Column: DataSheet1.xlsx-Table_S4-Ortholog_of_target_gene
Caption: Click here for additional data file

Paper: PMC9563710
